Paper: PMC8606426
Gene lists read by software from the paper's tables and supplementary files (Rummagene). Names were converted to human gene symbols, whatever the organism studied; row order is not kept.

Column: fgene-12-767348.nxml--Target_regulator
Caption: lung disease via the regulation of inflammation, airway obstruction, or infection are listed in **Table 4**  List of ncRNAs and their targets (other than CFTR) and functions in cystic fibrosisTOM1SHIP1MUC5ACSMAD3TTP, KSRPIRF1IL-8HSP90CAV1RPTORTGF-βIKKβ
Genes (7): IRF1 MUC5AC SMAD3 RPTOR CAV1 INPP5D TOM1
